Source: Rummagene, which extracts columns of genes from supplementary tables. Genes are given as human symbols even where the study used another organism, and not in the table's order.

Genes (5): PEAK3 APOC3 B4GALNT2 MYCT1 USP12
Column: v1.xml-Table_1-Gene

Paper: PMC6980317
